Gene lists read by software from the paper's tables and supplementary files (Rummagene). Names were converted to human gene symbols, whatever the organism studied; row order is not kept.

Genes (7): CHMP4A, CHMP2A, CHMP3, CHMP4B, CHMP6, CHMP4C, CHMP2B
Column: fcimb-08-00053.nxml--Saccharomyces_cerevisiae
Caption: The four putative E. histolytica ESCRT-III genes predicted proteins of 204–246 amino acids (Figure **1**)  Percentage of identity and similarity and predicted functions of ESCRT-III proteinsProteinCHMP2ACHMP2BCHMP6CHMP3CHMP4ACHMP4BCHMP4C

Paper: PMC5838018
